Paper: PMC11513633
Source: Rummagene, which extracts columns of genes from supplementary tables. Genes are given as human symbols even where the study used another organism, and not in the table's order.

Column: main.nxml-Table_2-Molecules
Genes (6): TLR7 CX3CR1 NLRP3 SOAT1 TLR3 TLR2
